Paper: PMC6424819
Gene lists read by software from the paper's tables and supplementary files (Rummagene). Names were converted to human gene symbols, whatever the organism studied; row order is not kept.

Column: mmc4.xlsx-Coding_mutations-Unnamed_3
Caption: of mutations to other MMR-deficiency signatures and that all cell lines with defective MMR (**Table S4**)  Table S4: Possibly Deleterious Aberrations in DNA Replication and Repair Mechanisms Associated with Mutational Signatures in Examined Cell Lines, Related to Figures 3 and 4
Genes (10): MSH6 MLH3 PMS1 POLE PMS2 MSH2 MLH1 BRCA1 POLD1 MSH3
